Paper: PMC5877691
Source: Rummagene, which extracts columns of genes from supplementary tables. Genes are given as human symbols even where the study used another organism, and not in the table's order.

Column: ijms-19-00830.nxml--Target; ijms-19-00830.nxml--Comparison_of_Relative_mRNA_Expression
Caption: and better disease-free survival (DFS, p = 0.040), as illustrated in Figure 2 and **Table 3**  Depiction of results of survival analysis with Kaplan–Meier method and log-rank test. Association of relative mRNA expression and overall and disease-free survival. For each target, two comparisons were made: (1) high mRNA expression (mean + 1 standard deviation) vs. intermediate and low expression (remainder); (2) relative low mRNA expression (mean – 1 standard deviation) vs. intermediate and high expression (remainder)Comparison of high vs. intermediate—low expressionNOTCH1NOTCH3HEY1HES1JAG1Comparison of low vs. intermediate—high expression
Genes (5): NOTCH1 NOTCH3 HES1 JAG1 HEY1
